Gene lists read by software from the paper's tables and supplementary files (Rummagene). Names were converted to human gene symbols, whatever the organism studied; row order is not kept.

Genes (5): FLVCR1 HPD IARS1 INSRR SMARCB1
Column: 40249_2023_Article_1110.pdf-9-HH

Paper: PMC10249281
